Paper: PMC13798964
Gene lists read by software from the paper's tables and supplementary files (Rummagene). Names were converted to human gene symbols, whatever the organism studied; row order is not kept.

Column: v1.xml-Table_5-Gene_Name
Genes (8): PRKAA1, GAPDH, MYH7, MSTN, CAPN1, MYH1, CAST, PHKG1
